Paper: PMC12827963
Source: Rummagene, which extracts columns of genes from supplementary tables. Genes are given as human symbols even where the study used another organism, and not in the table's order.

Column: 41419_2025_Article_8310.nxml-Table_3-Gene_name
Genes (8): WNK2, RBPJ, LGR4, SPIN1, USP34, DIXDC1, DAB2, KANK1
